Paper: PMC10327220 (part 11 of 11)
Gene lists read by software from the paper's tables and supplementary files (Rummagene). Names were converted to human gene symbols, whatever the organism studied; row order is not kept.

Column: media-2.xlsx-Table_S40-BL1
Caption: in each subtype. Complete lists of genes and their frequencies are provided in the **Supplementary Table S1**
Genes (981): CCNB1IP1, LYN, ENPP1, REPIN1, PTEN, SPARC, ADCY2, C3, BANK1, PRKCA, ZBTB16, UBE2I, ITGB2, ITPR3, EED, CYP4A22, GSTM3, COL4A2, IL2, RFX1, SIRT1, AVPR1B, PTPRC, GNG11, ALOX5, UTP14A, KCTD9, CYP3A5, CSF3R, ACVR1, APP, GNA15, HCK, TNNT1, MMRN1, RUVBL2, SMAD3, KAT2B, RGS7, HNRNPU, SRC, IARS1, NT5E, PSME3, PRL, NR1H3, IL12RB2, U2AF2, CLIC1, COL4A5, IDH3A, TGFBI, CD3D, CTLA4, RAC2, JUP, EHHADH, BMPR1A, MTOR, XAB2, PTK2B, CCL7, TNFAIP3, AHR, CCR4, ADCY7, MMP11, NCALD, HAND2, NRP1, SP1, LCN2, GMNN, ELAVL1, SMAD4, CXCL1, PLA2G2A, KAT5, VCAN, TTBK2, ITPKB, GPX4, DSP, CYP4A11, ZNF426, BMP7, MGST2, VCAM1, IL15, SAA1, CD38, IL18, DBN1, CEBPA, PIK3R1, MAP2K2, ADORA3, KRT15, CHUK, DPP4, COL11A1, PLXNA3, PTGER4, ACTG1, PAX6, UBE2D3, GNG12, CDK4, S100P, RPA1, PKN1, CD8A, CSF2RB, ELF1, MOS, SSX2, CASP1, FGFR4, IDO1, CREB1, HDAC1, HLA-DRB5, COL9A2, NES, PKP1, MEST, PRTN3, CYP1A1, COL18A1, ABL1, CTSB, CXCL8, RBM7, AXL, CYP3A43, CCR10, GRN, NMU, MCM10, RAPGEF2, ATXN1, FCGR3A, IL6, FANCG, CCR5, HLA-A, PBX1, CCR7, MYL2, PBX3, GFAP, LEPR, CXCL12, H2AC13, PTGDS, NTRK3, H2AC12, PEX19, CCR6, SGSM2, HES1, PFN1, C1S, PGM1, PTX3, STAT3, DOK5, PDIA3, LBP, MAGED1, CIITA, WRN, EBI3, GPRIN2, ANP32A, GSTM4, IL12RB1, COL1A1, RPS6KA6, EDN1, CD1D, TNNI3K, GPX3, PTPN11, PRKCB, THRA, KRT14, CLU, FAS, F2R, TLR8, SIAH2, S1PR5, CBL, CCL19, GIPC1, COMP, SMAD5, NFKB1, RYR1, POU2AF1, TRAT1, TAL1, FZD9, CCND1, RET, CYP2C19, GALR2, MAVS, PIAS2, HLA-DRB1, MMP1, AGT, TLE5, PPP3CB, KDR, ZFYVE9, TFCP2, MYC, GNAI2, SPI1, VCP, FRK, IRF1, S100A1, TP53, CDS2, PRKCD, HTR2A, PIK3C3, SF1, CMA1, JAK2, GSK3B, FGF3, TBK1, HEY2, CACYBP, CHEK1, JAK3, IRF7, MED1, GSTP1, NCBP2, CDC42, SNCA, TNK2, USP7, KIF18A, PDGFD, PRR11, SLPI, ABI2, HLA-DRB3, VAV1, CRYAB, COL5A1, CTBP2, CYP3A7, INHBB, KLRC1, VIM, CFH, CKB, SORBS2, SFN, CDKN1B, CDH13, FZD1, LRP2, SIAH1, NOX1, TLE1, RUNX3, BTRC, CDC6, GRP, EPHX1, FGF9, ORM1, CTNNB1, RRAS2, SOX10, PIP4K2B, NEK2, RB1, KIF5B, KCNA3, ITPKA, DDA1, TK1, INS-IGF2, EPHA3, GPR17, IGF1, GPBP1L1, NAP1L1, ACP5, NCF1, MARK2, ADAM9, CDKN2A, P2RY14, ACTN4, MEF2A, VAV3, COL1A2, PRKCQ, XAF1, WHR1, PRMT1, CX3CR1, CCL21, PAX5, COL5A2, MB, NR2C2, CCR2, GPX7, BATF, IL7, MET, IGF1R, PAK3, PDPK1, CA9, EDNRB, MAPK6, GPR18, IMMT, MST1R, TBP, CDK2, SDC4, MAP4K2, NFATC1, RUNX1, IGFBP3, CAMK2B, CCDC85B, VCL, DRD4, TSC22D3, PLCB4, MMP13, YES1, NUDT18, PIM2, RIPK1, MAPK3, DDC, TBXAS1, DGKZ, CAMK2A, CCL5, RPS6KA2, SELENBP1, GAL, NUCLEOLIN, CD19, CSNK2A2, HDAC4, HSP90AB1, RUNX1T1, GBP2, WNT4, CTSS, COL2A1, STAT5B, TAB1, FPR1, DGAT1, PSEN1, YWHAH, PKIA, PAK6, WNT16, POU2F2, CDIPT, MAPK8, PTPRZ1, MMP2, TNNI2, DYNLT1, PEG10, CD3G, SMAD9, DEFB1, MYB, ESR1, TLR7, HERC5, MMP9, LMO4, IL4R, MAPK9, INPPL1, HLA-C, EEF2, SET, RAB40C, VSIG4, PSPC1, LTF, CAMKK2, BCAT1, CSK, KRT5, ALDH1A1, IGF2R, BGN, ACTB, PRKACG, F2RL1, CSRP3, CDT1, PPP1R13L, TCF12, GNA13, SNRPC, PLK1, AP1M2, NPM1, LEP, KHDRBS1, ITK, CXCL10, RAPGEF4, CD247, STK4, PLCB1, PRKACB, TGFB1, SERPINA1, CSNK2A1, PLCG1, CXCL13, JAG1, ODAM, HMOX1, LSM1, NCF4, PPARGC1A, SH2D1A, SELL, SERPING1, BSG, TNC, COL5A3, GPC4, COL6A1, IL16, KNG1, CTSK, CDC25C, MAPK14, LRCH4, NFYA, SPEG, CREBBP, XCL2, CYP2E1, GATA1, HOXA10, GAST, NOTCH1, SSTR2, GATA3, JUN, NRF1, WEE1, PNOC, OSMR, TYROBP, MFAP5, PI4KA, MDM2, STAT6, EGFR, TCF4, RAC1, TWIST1, RSAD2, PPARG, GSTT1, MS4A1, SULT1E1, TGFBR3, PDZK1IP1, PTPN13, PLCG2, TNFSF11, DTX2, KRT19, GZMA, ANKS1B, FOXP3, UBR5, NRAS, ZNF408, NUDT21, GTF2F1, CRIP2, COPS6, AKAP12, GC, FBP1, NTAQ1, PLCE1, MTR, CAMK2G, TBX3, RIPK4, LEF1, PTPRF, AKT3, BRAF, DNMT3B, TUBGCP3, EFNA5, EEF1G, ACTN2, ITPR1, ABHD4, PRAME, IRF5, IL1B, STK17A, CDC7, CD40, HDAC5, HSPA2, JUND, ICAM1, HIF1A, POLA2, ATP2A2, MAX, INPP5D, TNFRSF17, GSN, FN1, NR1H2, CDKN2C, TUBB, UBXN7, ALDH1B1, HOXA1, NOS3, FGF13, HNRNPM, RAC3, GSS, FBN1, CDH1, TFPT, RIGI, SOS1, CXCL5, ECSIT, TAF1, SHH, RPS6KA5, ARSL, CRIP1, CSNK1D, CCL18, SMARCD3, PRKCZ, CD2, ADIPOQ, IL2RB, CCL2, GTF2B, RGS1, HNRNPK, GATA2, PCDHA4, SECTM1, MAGI1, MMP3, PRKCG, CD86, GSTM2, APOE, ITGAV, HERC6, APCS, ETFB, LYZ, C1QB, GLG1, PLA2G2D, FCER1G, TNF, CASP8, PIK3CA, PLAU, APBB1, PTK6, CSN3, CSNK2B, PEG3, ANXA1, PIK3C2G, USP13, GNAI1, SELE, AKT1, ITGA4, CDCA3, ACTN1, IRF3, CCL25, ATF3, INS, ATN1, BID, YWHAB, YWHAZ, ATXN7, PIK3CD, WIF1, SMARCA4, PDS5A, FBXL18, LTB4R, TREM2, RRM2, COL4A4, SYNJ1, CCN2, POP7, MMP7, SHMT2, ANXA5, HSP90AA1, IDH2, ANKRA2, LIF, KLF2, CCL3, MCM2, CASP9, TGFBR2, FHL1, NR3C1, PTPRK, CCL8, ADH1B, OGDH, TNFRSF1A, CD44, INSR, XPA, TGFB1I1, MAPK8IP2, VLDLR, EP300, LAMA4, CBLB, SMN1, BTK, EN1, SYCP2, GHR, CEACAM1, EWSR1, MYL12A, USP1, RUNX2, POU2F1, MAP2K6, PSME1, FUT7, PSMC5, PIP5K1B, HSPA1A, APLNR, SCNN1B, TUBA1A, BCL3, CDC45, IRF8, SYK, ATF1, MRPL58, SOCS1, IFNG, SMAD6, IL12A, OCLN, ADRA2A, CCNE2, WASF1, CCNE1, HDAC3, ID2, GLDC, TLR4, CTNND1, KRT17, PKN2, NOC4L, FABP1, IRS1, ZNF787, PTPN6, CD4, SMURF2, EFEMP1, HBA1, SLC25A5, UNC119, PMAIP1, GNA14, PLA2G3, MSH5, HLA-DRA, CR2, CALM1, NOL7, B2M, TIMP3, GNG4, PLSCR1, ETS1, CXCR3, RASSF1, UPF3A, TBX21, DOT1L, PIK3CB, MUC7, KCNH2, CDC5L, E2F6, BCL2A1, COL4A1, MTA1, CD36, FOXA2, RANBP9, CCND2, VASP, SRGN, IL18RAP, TFG, NPY, STK39, RAE1, UCHL1, CAND2, NFYB, CCDC33, ARHGDIA, KHDRBS3, FHL2, CCL11, SUZ12, HBB, CYP3A4, MEIS2, HGS, RAD23A, DOCK2, CDKN1A, NRIP1, PLA2G2E, HRAS, SMURF1, ZHX2, IL10, UGCG, GALR1, DGKI, STAT5A, PDE9A, CARD8, H2BC11, RORA, AURKB, SMG1, SMAD2, ATRX, DAXX, GZMB, ARNT2, CCL20, S100B, FURIN, FOS, PLPP2, IL12B, PRKACA, GOT1, AGRP, TRADD, STAT4, CCR1, CXCL11, SUMO1, MAGEA11, SLC16A1, MUC1, BRCA1, TLE2, SERPINE1, PNPLA3, JAK1, WNT5B, KIT, ING1, MPDZ, COIL, PAK4, IL2RA, COL10A1, CD72, C3AR1, PAK1, ZAP70, MAFF, GATA6, BAG2, GNB2, APC, TIAM1, FBLN2, GNMT, TLN1, ELANE, FOXA1, HDAC9, PPBP, OPRM1, LCP2, ATM, RYR2, FABP4, CSTF2T, COTL1, NOTCH3, TAP1, GRB2, MAPK1, RAD21, CKMT1B, ACSL5, NQO1, SPIB, CTCF, ACLY, LIPG, ARNT, HOXA5, CSF1R, CCL4, RAD51C, HLA-E, MAP3K1, PIM1, BMX, PLA2G4A, DSG3, SDC2, HPGDS, ALDH1A3, SGPP1, COPS5, CEP70, KLRD1, SHC1, FYN, AKR1C3, DYNLL1, SPC25, LCK, NUP153, SCYL2, SERPINB5, TYK2, KLRC2, CD3E, PTGS2, PIK3R2, RAF1, FGR, XCR1, CD74, MT2A, BOLA1, ITGA1, LPL, CALCA, XRCC1, IL13, PIP4K2C, SIX3, PTN, ITGAM, DNMBP, STAT1, MAPKAPK5, HSPA8, KRT6A, MDFI, STK16, BRD7, DKK1, CISH, GPRC5A, RXRG, SMC1A, MAFK, RGS2, CEBPB, CXCL9, EGR1, C5AR1, CYBB, CDK9, RXRA, BLNK, SNF8, GSR, MBNL3, CXCR6, RGS20, KYNU, CALML5, DYRK2, DLST, AKTIP, NFKBIA, ITGA6, CEP43, POMC, GABPA, DHCR24, MAOB, SCIN, CD79A, UBC, AR, PRKAA1, PPP1R15A, C1QA, ITGB1BP1, RPS6KB1, CD53, DCN, CHP2, PIP5K1A, CD69, TFAP2A, GRK5, DVL2, CSNK1G1, RIBC2, EFNA3, UGT8, PRKX, HLA-B, FASLG, S1PR1, KPNB1, NCAPG, FCGR2A, LAMB1, E2F1, THBS1, TFEC, HSPG2, GNRH1, FGF2, HOMER3, TRAF2, SYNJ2, ARAF, CP

Column: media-2.xlsx-Table_S40-BL2
Caption: in each subtype. Complete lists of genes and their frequencies are provided in the **Supplementary Table S1**
Genes (642): TGFB1, FGA, SIRT6, ACTA1, HSPA1B, ADRA1D, S1PR1, ITGB4, PLA2G2A, H4C3, TXK, PLK1, RPS6KB1, COL18A1, ANGPT1, LDOC1, BAMBI, RPL18A, SERPINB9, CD74, SERPINA3, NNMT, NCOA1, HP, ERBB2, FBP1, BDNF, CLDN1, SERPINE1, WRAP53, KRT20, KIFC1, SCYL3, CD2, GJA1, OAS1, PRKCA, COPS5, INS-IGF2, PKLR, ADIPOR2, GATA2, PLCG2, COL1A1, AP3S1, NOX4, CCL19, PKM, CXCL12, RUNX1T1, MARK4, CCL7, KRT18, PCOLCE, CEBPB, POMC, ABCB1, GPX3, MMP2, COL2A1, RSAD2, MDK, LTF, YWHAZ, ID3, FZD7, PROX1, PTN, WNT1, LIPE, EP300, TFRC, SUZ12, TTR, MBP, SNCG, GPRASP1, UBE2N, CNTF, GAL, TGFBI, ANXA1, BCL2L1, AHSG, BMX, UGT1A8, PLCB4, H2AC8, JUND, INHBB, TNFSF11, ALDH3A1, PTPN1, CDH1, CDK3, TG, NFKBIA, PLAU, USP32, KIF2A, GRP, MMP9, CP, ACTG1, HLA-DRB3, HIPK2, CXCL13, CCR6, CDH5, CCL3, CCL20, SMAD3, DAPK3, CTSG, STAT5A, ERBB4, IGF2, CPE, HSPB2, PRL, CDKN1B, TGFBR1, GABBR1, NPY1R, GTF2B, PIR, CHD3, GFAP, CR2, CDK4, CD40, SS18L1, KRAS, PLCG1, ITK, APOA4, ADH1B, CYP27A1, GNB5, BMP2, AKR1C4, A2M, SST, CCR3, MX1, CCR1, RORA, NGF, IAPP, P2RY14, RIGI, STAT1, MAOA, COL4A5, SRC, CDO1, MGLL, CCL11, TYK2, VIM, ENPP1, ETS1, ALPK1, SCARB2, CST3, APOC3, NMU, HSPG2, CRH, CD44, UBC, ISG15, TLE1, IFNG, MUC7, TLR4, CYP1B1, PTH2R, CALM1, NRIP1, OLR1, C3AR1, IFIH1, TFEC, CSNK2A1, SCN5A, IRF7, IKBKB, OCLN, KLRC1, GIPC2, OPRM1, RB1, IRS2, CXCR1, GOT2, MRE11, ACSL1, IQCH, ESR1, IRF6, FGR, KIT, PC, HTR2B, UCHL5, COPS6, C3, VLDLR, TNFSF14, GSTM4, UBTF, APRT, IRF1, LZTR1, DRD3, ITGAM, IGFBP2, PTH, EFEMP1, ELF3, ADM, MDH2, P2RY13, LPL, PRKCQ, LRP2, GNA14, NRXN2, GHR, GSTM3, GSN, FGFR1, EGFR, LEP, JAK1, OPRD1, GRK5, FOXA1, HK3, C7, CAV1, AOX1, PIM2, RHOBTB2, IGFBP7, FGF1, HDAC1, CCN2, CXCR3, PTPRCAP, CXCR2, HSPBP1, PCK1, PYY, EN1, G0S2, MEF2A, NFKB2, STAT5B, HGS, PPARGC1A, ACKR3, KRT14, TF, SCN3A, CXCR5, NCOA6, SPI1, EXOC5, EPS15, UBQLN4, CCL21, ABI2, PSMC5, ANXA3, DAB2, APOA1, GSTM5, IL1B, WNT10B, PAX6, ASMT, PLEKHA5, CCR5, CMA1, CCR2, LCP2, JUP, RAD21, APP, MTOR, DAXX, FGF7, LSM7, GRIN2D, BRD4, LUC7L2, RELB, POU2F2, SP1, CD14, MMP3, LGR5, BATF, ATF2, CCN1, PATJ, BTK, CETP, FOS, EGF, GRB14, ACTB, HSD17B2, LRPAP1, PROC, HERC6, GNAI2, MAP2K6, TGFB3, IGFBP4, LIPC, ALDH1A1, CD5, CRMP1, PRKG1, GPR17, MED31, GPC4, HDAC9, KIF1B, PLPP1, PLIN1, POU2F1, STAT3, FANCG, PTPN4, F2, FCAR, DMD, MMP13, PPBP, AURKA, ADH5, BANK1, GTF2F1, TKFC, TP53, MYB, TBP, GBA1, PNN, AR, RAB11FIP2, TFEB, FEM1B, CLU, ARNT, JUN, CRK, TUBG1, CXCR4, CD3D, USP18, NPY, LEPR, CXCL11, CTNNA1, TPM1, CD79B, EDNRA, MUC1, IGF1R, CD19, GRB2, EDNRB, TPD52L1, MMP1, HEXA, BCAN, SOCS1, CDKN1A, FYN, IGFBP5, ITGB1BP1, IDE, FMOD, H1-2, FGF2, ERG28, PNPLA3, F13A1, DNM1, CFD, FPR3, UBD, KLK3, QTRT1, HBA1, MED15, PLSCR1, MCHR1, AGTR2, JAK3, KRT19, GRK6, CCR7, YAP1, ITGB5, TCF12, VAV1, NPPA, IGFBP6, ENO2, ACP1, FABP4, HLA-DMB, B2M, RPS6KA1, THBS1, RXRB, PRAME, RPS15A, LCK, IGF1, ALG3, PIK3CA, PNOC, HBEGF, PRKCI, SERPINB2, CALR, MICAL1, TIMP3, HSP90AB1, TRAT1, ALDH2, EEF1A1, ABLIM1, SELE, ADIPOQ, GCG, CDKN2A, PTK2, PLCE1, FRZB, NUP214, NR2C2, OSM, GADD45G, KRT15, ALDH1A3, CREB1, AKT1, TIMP1, CISH, PSMB9, PLA2G3, ACTL6A, VEGFA, WNT2, SP2, KRT81, TRAF2, IGSF1, IL18, RXRG, NOL10, EEF1G, PPARG, FN1, DCN, KPNA2, HDAC3, TK1, PTEN, LOX, SELPLG, GPR18, PMF1, RGS10, GSTM2, EDN1, BCLAF1, HLA-E, PAX5, CD2AP, RANBP2, MEOX1, NMI, MAPK3, IL12B, HSPB3, GSTA4, TNF, ORM1, CD4, PRKCB, FGFR4, IL23A, GNAZ, LYN, KITLG, MS4A1, MMP14, PIK3CB, PARD3, ALK, ITGAV, PLA2G7, DGAT1, ALB, RXRA, CS, BLNK, MMP7, NFE2, ITGA1, POU2AF1, UNC119, NOTCH1, MED17, RAB25, CTNNB1, MED27, PDZK1IP1, FGFR3, H2AC12, CTCF, CXCL9, APLNR, REL, FPR1, ITPKB, GATA3, DEFB1, TNFRSF17, SF3B4, CEL, PML, ADRA2C, NOS3, FCER2, BSG, MED22, IRS1, HBB, CRYAB, TNC, PSMB8, APOA2, LRP1, DST, NAPA, ADCY2, USP11, TOP1, SPP1, TLR2, EBI3, NCOA2, IL12RB1, CTLA4, PTPN6, RELN, INSR, SMAD7, PPIF, CCR4, PTPRC, CRKL, CREBBP, APCS, CHRM2, ELF5, SH2D1A, UGT8, HSD11B1, CLDN4, UBE2D3, RCAN2, AGT, PPARA, AMOTL2, PAX4, TM4SF1, SLPI, RAPSN, HIF1A, ITGA7, HSPB1, IGFBP3, CD8A, TCF7L1, LIPG, CD79A, SDC1, CTSB, TRADD, IL6, BMPR2, COL6A1, CCL2, PTPN11, ABCF3, CXCL10, TNNT1, SMG1, TLN1, CCL18, EHF, ADRB3, IL20RA, COL11A1, RPL35, SPTAN1, ADIPOR1, CD247, CDH13, EXT2, AGR2, PIK3R1, IKBKG, PTGS2, PTPN3, H3C6, ADRB2, CALCRL, H2BC5, IFITM1, ZAP70, SNRPB, CD36, ADRA2A, SELL, TCF4, DPP4, LBP, NCOR2, MYBPC1, IRF3

Column: media-2.xlsx-Table_S40-LAR
Caption: in each subtype. Complete lists of genes and their frequencies are provided in the **Supplementary Table S1**
Genes (650): CEP55, HLA-DRB5, MME, IL2RB, TNIK, GAST, ANG, POU2F2, PIM2, GSTA3, BCL11A, TMPRSS3, LAMB1, IFNA14, BMP2, IAPP, PRC1, TIAM1, TRAF1, PPARG, CENPA, RUNX1, IFNG, KRT14, FN1, KRT15, FYN, PHLDA2, GFAP, VEGFA, CEBPB, PLAT, GSDMD, SPARC, COL10A1, IL33, FAS, GNA15, PCK1, INPP5D, IL2, LTF, PF4, BUB1B, PPARGC1A, NCF4, ITGAM, SLAMF1, PDPK1, LBP, CDCA8, ORM1, BACH2, EPHX1, BIRC5, CYP2E1, RPL35, ITGAV, PAX5, COL1A1, PDZK1, GSTA4, TNFRSF17, RAD51AP1, TBP, E2F8, GTF2I, TIMELESS, WNT2, FABP4, CHEK1, CXCL10, HELLS, CP, PCDHA4, LAMA3, CSF1, HLA-DRA, GINS4, XAF1, GJA1, FBXW11, HERC5, MUC7, BAZ2A, ARMC6, MS4A1, CYP2C8, COL4A3, INS-IGF2, S100A2, RGS2, ZAP70, LEPR, PNKP, STIP1, CCL21, NNT, XCR1, THBS1, YWHAH, HSP90AB1, NCAPG, CXCL9, CYP27A1, EP300, XCL2, LRP1, STAT2, GPR18, TGFB2, SERPINE1, PSMC3, CXCR6, RBBP5, LTA, NFYB, ITGA6, SUMO1, UBE2C, MAPK12, JAK2, PRAME, TPX2, RACGAP1, PXN, H3-3B, ZBTB16, NDUFS3, EGF, KIF4A, SOCS5, IGF1, FLNA, PLK1, HLA-DRB3, CCR6, FOS, GPC4, SAA1, OLR1, COL18A1, PTEN, GNAI2, TUBA4A, HHAT, KLHL12, DCTN2, MCM4, RELN, AK2, GPC3, RFC5, TBXAS1, MPL, UGT2B17, IFNGR2, PBK, C5AR1, S100A10, TP73, BLM, CDKN2A, SHCBP1, NUSAP1, PTPN6, PPP1R13L, ALDH2, EFEMP1, LPL, PTPN11, WEE1, RSAD2, CLK1, B2M, ATF3, MMP9, PIK3CA, CDK1, TCF12, EPB41L3, POLE3, NIPBL, NINL, ELF3, TACC3, ANGPT1, CCR7, GSN, IRF3, IFIT1, CCNA2, BTK, MEF2A, SOCS1, KLRC1, PCBP2, PPP1R2, EGFR, COL4A5, CXCL2, ALOX12, RGS1, OAS1, ACKR1, PLCG2, ALDH3A2, PIK3CB, GPX3, COL17A1, CD69, MAFF, TK1, DTL, MSH2, CXCR2, SAA2, EIF4ENIF1, KLF9, CAV1, ERCC6L, VCAM1, F13A1, ESR1, CCL11, CCR3, BRIX1, MATK, SERPINA3, RANBP2, HBA1, BICD2, CDKN1B, RECQL, GZMB, MAPK6, HUS1, TIMP1, IL6ST, NUAK1, PLCG1, AGTR2, CAMK2B, GRP, SPP1, COPS5, NGFR, CDT1, DDC, APOL6, FLOT1, C3, UGT1A6, KHDRBS1, SMC3, CDH1, CDC16, SOCS6, ADA, TBL1XR1, NCOR2, NR3C1, TRAF2, MAX, TUBA1B, CX3CR1, IRF1, SUB1, ANXA1, INSR, KPNA1, INHBB, KIF2A, GPR17, SFN, MED20, C5, BTRC, CD44, OCLN, THRA, ECT2, KIT, PIK3R1, MYD88, RELB, ADAM17, MEF2C, SPRY2, RSPH14, SDC2, PLK4, SUMO4, CSNK2A1, RPP14, CD79A, UBC, TRAF3, ACTG1, KIF20A, IL6, WASL, LIPG, CENPU, ADIPOR2, MMP3, PLSCR1, C1RL, KRT8, FOXO3, TBX3, CALD1, AOX1, TNF, RASA1, CD19, C8B, UGT1A8, CCNB2, CYP4A22, F3, TGFBR2, KIF11, KIF23, DCTN1, RBP1, NEK9, EDN1, DEFB1, EDNRB, RRM2, HDAC2, RFX5, LCN2, CCN2, KRT17, SNAPC4, A2M, AR, OSMR, CDC6, IGFBP7, TFAP2A, SOS1, F2, STK4, GDF9, HSD17B2, MX1, HBB, POLR2D, ALDH1A3, FCGR3A, JUN, ADAM9, GSTM3, HJURP, HSD3B2, SMAD2, TIMM8A, SUPT4H1, DSP, MEOX1, GATA2, RUNX1T1, NPY2R, PRMT5, VCAN, CCL20, CDCA3, MCM10, SNX4, TLR4, NFKB1, PSMB9, MAOA, SERPINH1, SRSF1, IL7, MAP2K6, S100A9, SMC2, CCR1, IGFBP3, PDGFRA, AKR1C3, SRP9, PPBP, GREM1, FPR1, NBR1, PRKCD, TOP2A, ANXA6, LRP8, MAGEA12, WNT5A, CXCL1, PLAU, PIAS4, WDHD1, IL17B, ICAM1, CREB1, PPP1R8, MCM2, COL3A1, CYP2B6, RALGAPA1, ID1, IRF6, SPAG5, IRS1, POLB, S100A7, TRADD, CXCL13, HSPB1, RIGI, RBM19, MAP3K7, PLA2G2A, PTPRC, NRIP2, KRT19, CCR4, FGG, ABCA1, DCN, TSC22D4, MEP1A, POMC, MMP2, SMAD4, ACAD8, STAT1, DNM1L, GHR, FADD, CDC20, GPX7, S100A8, CHGB, FOXM1, P2RY13, KRT18, LRP2, BATF, TRIM36, ACTA1, VDR, MAGEA3, POLA2, HPGDS, PRKCA, CCR5, TP53, SAT1, TCF4, KDR, SERPINA1, CD40, CCL19, CD14, VAMP1, APP, PKP3, CD2, MYT1, NPY1R, SLC26A2, CD38, MED21, PDCD6IP, LCK, FZD6, PLA2G4A, PLXNA3, IRS2, HMMR, ARID3B, IL18, VLDLR, MKI67, MED6, SMAD3, CSRP1, IRF5, GSTP1, CTNNB1, CTSG, CD8A, CXCL12, UGT2B28, BCL6, EXO1, SFRP1, CCL2, KRT5, IRF9, FASLG, ASPM, ADRA2A, EXT2, IRF7, ACTN1, NUAK2, VAV1, LIPE, WNT10B, NFATC4, PRKCB, HERC6, TTK, MMP1, MMP7, H3-4, AGT, ADRA1B, CDH13, PDZK1IP1, EVX1, CALML5, NEK2, GRB10, CLU, SRC, PRL, SERPING1, SELE, ALB, MED15, CLDN7, BAG2, APOA1, PTK2, CYP2C19, MC3R, GNAI1, HLA-E, FBXO5, PSEN1, DBP, GNAI3, TOX4, SMC5, VPS54, CXCL11, MAOB, CTLA4, VCL, HSPA8, MELK, IFNGR1, NDC80, GATA3, SYNJ1, TXK, NFKBIA, PTH2R, STAT5B, CXCR4, MAPK9, CIITA, KRT6A, ETV5, CPOX, ADIPOQ, AKT3, TRAT1, FGF2, S100B, PMAIP1, IFIT3, ADRB2, MPP1, CDK3, SGTA, DHRS2, KHDRBS3, MAGEA6, LEP, CXCL8, TRIP10, RGS14, STAT3, CCN1, HSD17B7, TM4SF1, EXOSC2, CREBBP, MAD1L1, WNT1, COX4I1, PITX1, CRK, SELL, SF3B5, EP400, PTMA, GSTM2, CXCL5, DPP4, MBIP, SUMO2, PTGS2, DDIT3, TERF1, PTN, CDKN3, IGF2, GPX1, POU2AF1, MMP11, IL1B, GBP1, MMRN1, SRGN, IGF1R, TGFBI, ABI2, CDC45, RPS6KB1, PLIN1, IGFBP5, RXRA, CCNB1, GPER1, HSPA1B, IL10, DLGAP5, FGA, NCF1, CHD9, RPA1, TGFB1, ADH1B, ACP1, AAK1, FOXA1, COL5A1, RPS6KA2, TNC, TUBA1A, ALOX15B, HLA-A, MAD2L1, ALDH9A1, FCGR1A, EPCAM

Column: media-2.xlsx-Table_S40-Mes
Caption: in each subtype. Complete lists of genes and their frequencies are provided in the **Supplementary Table S1**
Genes (1040): RELB, KRT15, HAUS6, IGF2, HSD17B6, ERCC6L, FGF2, TFAP2C, TUBA4A, KRT19, MTDH, MRPL44, SELPLG, HCLS1, SH3GL2, NPPA, RPS6KA5, CCNE1, CAND2, PSMD1, MDM2, RAB6A, EEF1A1, TRIM28, ITGA1, CSN1S1, BSG, SMARCB1, NFKBIA, BLOC1S1, NFAT5, CEL, POU4F1, AK2, IQGAP1, CD36, AP2M1, APLNR, COPS7A, C7orf25, COX6C, PIAS1, KRT8, CRIP2, PSME1, NR5A1, PFDN1, ST6GALNAC2, KIF11, RUNX1, EEF1D, RPL22, PRSS1, BLNK, MAFK, BUB1B, PI4KA, RELA, CBX3, NELFB, S100A6, PDGFRL, PIP4K2C, GSN, PTPRS, MYL10, CEBPB, AKT1, KRT14, HELLS, CSN3, ALDOA, LAMA4, TERF2, FGFR2, F3, POLE2, NOC2L, GNG3, KRT17, TNC, SDCBP, HSF2, SNCAIP, CKS2, RNF141, RANBP9, TAF1, BUB1, PLA2G2D, MCM4, CREB3L1, EXO1, MMP10, CYP3A5, NOL7, CDKN3, AGRP, TYRO3, ZYX, SMAD3, CDK1, SGTA, REN, GSTK1, FZD10, APPBP2, NFYA, BARD1, CDCA3, PTPRZ1, SMARCC1, COL6A1, MSMB, BGN, JAK1, PTHLH, MAP3K8, NOS3, TERF1, CASP1, TARBP2, P4HB, CDC42, MAFF, MAX, ZAP70, APOM, JAK2, NEK7, TM4SF1, CCR4, KRT18, HPGDS, SOS1, RACK1, BCAN, SIGLEC5, CCR1, MMP11, SUMO1, ITGA4, CALM2, HDAC2, COL4A6, CCL7, COL4A5, NCAN, PMAIP1, STC2, ERBB2, TLR1, CDH1, LIPG, DIAPH1, TNR, PAFAH1B1, VEGFD, PLD2, ZWILCH, INSR, BCL2, LCK, ADGRG1, SLC9A1, SMAD2, CXCL10, RAC1, MAS1, PAK1, EHF, EIF3B, MMP2, PLK1, NOTCH1, SFRP1, WNT6, APC, CHRM4, GNA14, CGA, CMA1, AR, IL1B, GMNN, CD3G, BRCA1, MAPK12, S100A1, LRP1, GRP, CAV1, ITSN2, MYC, TFAP2A, ADORA1, CDA, ID1, APRT, BCL3, UBC, ARHGDIB, SPAG5, NCAPG, CHD3, SOS2, PCOLCE, PTMS, NIF3L1, CORO1A, PLAU, POMC, CDKN1A, FPR1, PIP4K2A, GATA2, BMI1, COPZ1, HERC5, STX2, BIRC5, EGF, TLE1, PIK3R1, GNA11, YWHAQ, TPM2, H3C1, SRF, DCX, TCF4, HTR1B, LCN2, NPBWR2, SIRT6, COL18A1, PTGER4, PDZK1IP1, MIS12, PDE4DIP, CYP2B6, DKK1, CREBBP, SMC2, ATIC, GRIA2, CHI3L1, BRCA2, GSTM3, IL6, ANP32A, SNRPD2, CDC20, RABAC1, GPD1, KEAP1, PDE4B, HOXA10, MCM2, EPS8, BAX, CFL1, CENPE, CENPF, AHR, APP, CAMK2A, PPARG, MMP3, FGF7, SMAD9, NHERF1, HSPA8, KPNB1, METTL3, GRB2, GJA1, RPS6KA2, COL2A1, CDH10, USP9X, COPS5, FZD5, PTN, ALOX12, APOA4, BTBD2, NTF3, STRN, H3C11, LMO3, SOX10, E2F8, CARD8, MAPK8IP2, TSG101, NFE2, MAGEA9, MDM4, NPY, TNFRSF17, SIX3, TOP2A, NR5A2, RHOB, SGSM2, CEP250, UNC119, CHEK1, CCL3, PYCARD, NRIP1, S100A9, MAPK1, CBLB, C1QA, MMP14, ELANE, GRK3, CDH13, FGF6, KCNJ6, RACGAP1, NUDT18, ATF1, NFATC1, NEK2, RAD9A, KRT5, GTF2F1, CEACAM1, PARP1, MAG, COL9A3, UCKL1, POP7, CSAG2, WIF1, SETDB1, POU2F1, PDCD6IP, HBB, CEP55, MTCH2, LY96, C3AR1, EXT2, PNP, SELENBP1, SERPINE1, EN1, MMP7, SIX5, CHD7, EPHB2, LSM7, TAL1, CHRNA5, IL12RB2, YES1, DCTN2, MLLT3, RALBP1, FABP4, PRAME, PCM1, GRIP2, PLAT, CD93, MAP1B, NMUR1, CBLC, CYP1A1, TEAD1, HSPG2, KLHL25, KRT31, IL7R, PFN1, PLP1, SKA1, SFN, CCNG1, HGS, AZGP1, ALOX5, AIM2, GPR17, CYP2E1, TRMT2A, BCL2L1, CDC25C, FBXW11, ITGB5, GINS2, ACP1, BMP2, MME, ENPP2, CP, LAMA5, PSMD2, PKP1, OTUD7B, PNO1, SMYD2, SERPINA3, CCNB2, ASCC3, TAF10, TRAF2, S100A11, LDOC1, TTF2, PTGDS, PBXIP1, MAPK11, ENTPD3, STAT3, MSH2, CHD2, SYNJ2, MATN1, KIF4A, CNOT6, EDNRA, ANXA7, CD19, CDT1, CCL11, CXCL11, MAP2K6, P2RY14, FAM107A, RIT1, TNNI2, NR2C2, TJP1, KRT7, SMN1, RGS1, FOS, DBF4, ITGA2B, CDC7, LIPF, PAFAH1B3, HDAC1, C5AR1, NCK1, UPF3B, DGCR6L, WNT4, OSGEP, PICK1, PDZK1, EDN1, PTEN, COL16A1, SELE, FCER1G, POU2F2, CCNB1, TMEM59L, THBS1, SP1, MYH10, ACTG1, MAPK9, PTK6, IGF1, ANGPT1, GADD45G, HOXA9, MKI67, DDR1, PPP2CA, FAH, SMAD4, GPNMB, CXCL6, PKMYT1, POLA2, WNT5A, ITGA5, ERBB3, CYP4A22, PBX3, CHPF, BMP4, PAK3, SLC22A5, NPY1R, GATA3, TNNT1, AGER, RYR1, PAGE4, ESR1, FASTKD4, ETV5, COL7A1, ADD2, RHOC, NCAM1, DRD2, ASPM, MAP3K12, CNTN1, RGS14, NOD2, UGT8, PLCD1, RPL18A, RUNX2, RXRG, MAGI1, HRAS, SERPINC1, OIP5, PSMD11, CXCL9, DUSP12, MAGEA6, HBA1, JAK3, NDUFA5, VAV1, SDC3, MYB, GHSR, ACTA1, ADRB2, GADD45A, IGFBP3, DSC3, COL10A1, RPS15A, TF, PPARD, PRL, NDC80, CNOT3, WASF1, FGFR4, FASLG, PRC1, CALM1, SEMA3B, CYP2C18, ABL1, TAC3, NMU, CLU, MEIS2, PTPRB, ITGA7, NDUFS3, CCL2, BMPR1B, COMP, COPS6, UCHL1, GDF9, SPC25, PTK2B, FGFR3, FGR, JUN, HTT, UBQLN4, COL17A1, PTK2, MCM10, GPC3, LPL, MYCBP, MTA2, ITGB1BP1, FZD3, DLST, STK11, TNFSF11, MIER2, SNAP29, BMP6, SPARC, NFE2L2, ELAVL1, TCF7L1, SDC4, ADRA2A, PML, PITX1, PRKACB, FBXO11, KIF14, SRP54, BCAT1, ANK3, ARIH2, CXCR2, ADCY2, BAG2, DLGAP5, ACTB, MUC7, HDAC4, ATP1A1, COL4A4, CTSG, CYP3A4, DPT, PTH2R, MCM7, PIK3CB, KNG1, RB1, SELENOP, ANPEP, SERPINA1, LTBP1, AHNAK, PLPP1, C3, FN1, MRPL12, CD14, S100A8, PPIA, PENK, VAV3, CCL21, SMARCA1, NOS1, ANXA5, SPI1, CCNA2, PRDM1, RAD21, MSH5, GATA6, MELK, ARL15, ITGA6, TPM1, NRP1, E2F1, PLCG1, COL4A1, MAPK8, UTP18, IL1A, PLA2G4A, MDFI, ATP5F1C, MSX2, CCR7, IL17B, CTNNBIP1, RPLP1, LYN, ABI2, SKIC2, CENPQ, PGAM2, DDIT4, PLSCR1, NDRG1, ATRX, PRKX, PSMC3IP, DRD3, DEPP1, PLCB4, TUBB2B, WWC1, UBE2C, RASA1, PPFIA3, CSPG5, REST, USH2A, DAPK2, COASY, CCL18, KIF2C, IL15, EIF4A3, MAGEA12, SYK, PRKCB, SRC, GPC1, EIF4H, KHDRBS3, CDC6, NRCAM, AP2S1, LUC7L2, SAT1, NFYB, KPNA2, COL4A2, SCAND1, UROD, LRP6, SHH, CD8A, CDK2, MAP2K3, IL18, YAP1, MDK, RUVBL1, DOK3, TOPORS, PPBP, YY1, GFAP, RXRA, ALDH1A3, IL2RA, CDKN2A, TBXAS1, E2F3, HIF1A, HR, SDC1, SST, GSTM4, IL22, CSPG4, GIT1, NUCLEOLIN, PMS2, S100A4, CD82, ETS1, PIM2, CCL5, MAPK10, SSR1, COL5A1, ATXN1, PIK3CA, HMMR, THNSL1, RGS2, PYY, TGM3, GRB14, VPS11, HMGB1, IFNG, CREB1, TLN1, CASP3, CNTN2, CDC45, TGFBI, AFF1, RAD51, HSPA4, WNT7A, JUP, KIF23, CTSK, OPRM1, PTGER3, COMT, CDK5, NCAPD2, CCNG2, SOSTDC1, FZD7, HAPLN1, DNMT3B, HJURP, DCN, SCYL3, KNTC1, NRIP2, CALML5, COL3A1, FZD2, CDK5RAP2, CTSB, COL6A3, BBS10, CFD, PRKAR2B, KDR, VIM, WASHC3, ITGB2, CYP2C19, FOXM1, GIPC2, ALK, CD44, NR3C1, ASXL1, CREB5, PIK3R2, KIT, CXCR3, MKKS, LEP, ADCY3, TTK, AMOTL2, EIF3E, PTX3, CXCL13, FOXA1, CTTN, WFDC2, GNA15, CXCL12, IGFBP2, CSN2, FEV, FEZ1, SHC1, EIF3F, PRDM2, S100A7, WNT1, TLR4, NRAS, INTS9, PTGFR, STAT1, TPX2, VCL, CASP8, TK1, DMD, NUSAP1, CXCL8, NEDD9, LPAR3, GPR18, MUC1, NOX3, HSPA1A, KRT81, ITPR1, SUZ12, C1QB, C4BPA, TOP3B, SRGN, CDC27, ITGA2, MMP13, PGM1, HSP90AA1, RORA, KIAA0408, BATF, ADIPOQ, PRKCD, BIRC2, ERBB4, CD2, PDIA3, EGFR, MYBPC1, FGF13, RAD51AP1, COL9A1, COL5A3, S100B, TGFB1, INS-IGF2, NCF1, COL1A1, ACTN2, CCR10, TRIP13, TP53BP2, CRIPT, VIP, TOMM20, APBA3, CYP2J2, WNT10B, MMP1, MYLK, NUP107, MED12, KIF20A, COL4A3, GNAO1, SERPINH1, KRT6A, RIGI, HHEX, TERF2IP, ITGAM, GRB10, HSPH1, COL1A2, EPPK1, TP53, BDNF, POSTN, NCOA6, CRYAB, MAD2L1, PLIN1, GNAQ, DUSP2, RNF4, NFASC, VEGFA, CALR, PDLIM7, JUND, PER1, ATXN7, CCN2, VTN, GSTP1, FGFR1, TLE2, TUBA1A, PRELP, PLA2G2A, CCR5, ITGAV, KIF18A, ADRA2C, PLCG2, DYRK2, EEF1G, HIRIP3, IRS1, RRM2, PRKCZ, NDN, SIAH2, POLB, NID1, SMAD1, UCHL5, FYN, YWHAZ, L1CAM, LIPE, MAF, EP300, MGLL, A2M, FRZB, PLD1, APOA2, PTTG1, PBK, CXCL5, FGF9, EZH2, FBXO5, DTL, PHYHIP, PIK3C2G, SAA1, ESRRG, TGFA, EGLN3, ADCY8, SEMG1, FTL, ACVR2B, PDK2, TCF7, PKD1, SYCP2, IGFBP7, DVL2, SHCBP1, ELF5, COL5A2, CTNNB1, FEN1, OSM, SOX9, MMP9, CTNND1, KIF2A, ADM, RPS6KA1, PMF1, GLA, ALOX15B, MTNR1A, KIF15, GAS7, PTGS2, COL11A1, P2RY1, SHC3, LTF, AGPAT5, CXCL1, GAL, TNF, CCL20, NEK9, CAPZB, COL9A2, AURKB, CENPA, VPS33A, RIBC2, MET, BLM, CUL1, TBX3, AGTR1, TNK2, FOSL1, PSMC5, GHR, NT5E, CENPM, ZWINT, TIMP1, UPK3A, LGALS3, RBX1, PEG10, VCAN, ITPKB, ACKR3, IL10, TRIM37, CBL

Column: media-2.xlsx-Table_S51-PathExt
Caption: in each subtype. Complete lists of genes and their frequencies are provided in the **Supplementary Table S1**
Genes (21): FOXA1, BMP2, CALM1, CREB1, CSNK2A1, CTCF, UBC, MYC, AR, FOS, RAD21, EP300, CAV1, EDN1, JUN, E2F1, ESR1, ALB, CCND1, HDAC1, CTNNB1

Column: media-2.xlsx-Table_S51-DEGs
Caption: in each subtype. Complete lists of genes and their frequencies are provided in the **Supplementary Table S1**
Genes (13): CLDN8, GLDC, PON3, KRT6A, SCGB1D2, DKK1, S100A7, CSAG2, DSC3, MMP10, DLK1, AGR2, HSD17B2

Column: media-2.xlsx-Table_S52-Gene; media-2.xlsx-Table_S53-Targets
Caption: in each subtype. Complete lists of genes and their frequencies are provided in the **Supplementary Table S1**
Genes (9): LEP, FGF2, CTCF, ADIPOQ, UBC, BMP2, WIF1, CDKN1A, CAV1

Column: nihpp-2023.05.21.541618v1.pdf-0-Target
Genes (15): STAT3, EGFR, JUN, FOS, ESR1, IL6, CCND1, CREB1, CALM1, ADCY2, CCR5, CTNNB1, APP, EP300, ALB
